Paper: PMC10350519
Gene lists read by software from the paper's tables and supplementary files (Rummagene). Names were converted to human gene symbols, whatever the organism studied; row order is not kept.

Column: fimmu-14-1196350.pdf-2-Target; fimmu-14-1196350.pdf-5-Target
Genes (5): AKT1 CXCL8 IL6 MAPK3 TNF
